Gene lists read by software from the paper's tables and supplementary files (Rummagene). Names were converted to human gene symbols, whatever the organism studied; row order is not kept.

Genes (45): ECI1, PCDHA3, BTNL2, HLA-B, RNF169, PDSS2, NCR3, E4F1, KMT5A, PCDHA8, BRICD5, MLST8, ATP6V1G2, OGFOD2, TNF, MPHOSPH9, CDK2AP1, SBNO1, HLA-DRA, LTB, PCDHA4, AIF1, PCDHA2, PCDHA1, ABCB9, ARL6IP4, HLA-DQA2, PCDHA5, RILPL2, STX1A, PRRC2A, PITPNM2, PCDHA7, NFKBIL1, GPSM3, MTRFR, PCDHA6, PGP, CFL2, DNASE1L2, PCDHA9, LST1, AGER, LTA, TLE1
Column: 41467_2018_7863_MOESM8_ESM.ods-Sheet1-HC_Pediatric_meta-analysis_Gene-based_analysis_multiple_testing_threshold_p_1_7E-06
Caption: Applying a gene-based test approach20, multiple HC-associated genes were identified (Supplementary Data **5**)  Supplementary Data 5

Paper: PMC6341110
